Source: Rummagene, which extracts columns of genes from supplementary tables. Genes are given as human symbols even where the study used another organism, and not in the table's order.

Genes (25): PCK2 FOXP3 SREBF1 FABP4 SCD LPA CD36 RUNX2 HMGCR A4GALT FABP1 CYP7A1 APOB AKT1 HMGCL LIPA G6PC1 MTTP STIM1 DGAT2 ORAI1 GAPDH APOM BGLAP INSR
Column: 18_2024_Article_5453.nxml-Table_1-Gene

Paper: PMC11456014
